Paper: PMC12425279
Gene lists read by software from the paper's tables and supplementary files (Rummagene). Names were converted to human gene symbols, whatever the organism studied; row order is not kept.

Column: ppat.1013474.s003.xlsx-Mtb_filtered_SNPs-Unnamed_5
Genes (7): TG, GPT, CTSG, TBXT, GC, UGT8, ASAH1
